Source: Rummagene, which extracts columns of genes from supplementary tables. Genes are given as human symbols even where the study used another organism, and not in the table's order.

Genes (11): GPX1, GPX4, HMOX1, HSP90AA1, HSPA1A, HSPA9, HSPD1, NOS2, NOX4, SOD1, SOD2
Column: skaf417.nxml-Table_2-Gene

Paper: PMC12739281
